Paper: PMC8827062
Source: Rummagene, which extracts columns of genes from supplementary tables. Genes are given as human symbols even where the study used another organism, and not in the table's order.

Column: 41419_2022_4565_MOESM6_ESM.docx-0-Gene_symnol
Caption: by three online analysis tools (including Pictar, TargetScan, and Tarbase) (Fig. 2A and Table **S1**)  Table S1
Genes (36): ARF4 BACE1 BICRA CALU CKAP4 CNN3 CNOT8 DDIT4 EIF4EBP2 KLF4 KPNA1 LEMD3 MAP3K9 MKNK1 NXT2 OGT OSBPL11 PAPPA PFN2 PLXNA1 POGK POLE4 PSME3 RAF1 RNF141 RSBN1 SEMA4C SERP1 SMARCD1 SMYD5 SOCS2 SP1 SPATA2 TCF12 VDAC1 ZNF395
